Source: Rummagene, which extracts columns of genes from supplementary tables. Genes are given as human symbols even where the study used another organism, and not in the table's order.

Genes (5): MMP9, VIM, CDH2, GAPDH, ITGB1
Column: oncotarget-08-51507.nxml--Gene
Caption: to reverse transcription by M-MLV reverse transcriptase (TaKaRa). The primers are shown in Table **1**  Primers used for RT-qPCRGAPDHITGB1CDH2VIMMMP-9

Paper: PMC5584264
